Paper: PMC9976403
Gene lists read by software from the paper's tables and supplementary files (Rummagene). Names were converted to human gene symbols, whatever the organism studied; row order is not kept.

Column: 12943_2022_Article_1704.nxml--Factor_in_the_TIME
Caption: in the hypoxic TIME weakens the sensitivity of HCC cells to sorafenib by reducing YTHDF**1**  m6A modulation under diverse factors in the TIMEHypoxiaALKBH5FTOYTHDF1YTHDF2IGF2BP1IGF2BP3Glycolysis reprogrammingMETTL3METTL3, ALKBH5METTL14WTAPKIAA1429IGF2BP2YTHDF3YTHDC1Lipid metabolism reprogrammingMETTL3, METTL14YTHDC2AA metabolism reprogrammingAcidityImmune suppressionMETTL3, YTHDF2
Genes (14): IGF2BP1, FTO, IGF2BP3, METTL14, VIRMA, YTHDF2, YTHDF3, ALKBH5, IGF2BP2, YTHDC1, METTL3, YTHDF1, YTHDC2, WTAP
